Source: Rummagene, which extracts columns of genes from supplementary tables. Genes are given as human symbols even where the study used another organism, and not in the table's order.

Genes (10): BBS9, C2, C3, C4A, C7, F2, F3, NUCLEOLIN, POLR3H, SUPT20H
Column: 12208_2022_Article_333.nxml--Factor
Caption: extracted four factors: F1, called “fundraising” (=FUN) and composed of the variables C12, C17, C1**4**  Results of NBO consequentsF1C17C14C13C18C7F2C22C23C25C19F3C3C2C4F4C11C26

Paper: PMC8816688
